Paper: PMC12260418
Source: Rummagene, which extracts columns of genes from supplementary tables. Genes are given as human symbols even where the study used another organism, and not in the table's order.

Column: pnas.2425984122.sapp.pdf-3-Gene_Symbol
Genes (31): FOSL1, CCN2, ARHGAP29, CCDC80, CTNNAL1, CCN1, CCDC9B, GAS6, GADD45B, AMOTL2, GADD45A, DKK1, COL12A1, ARHGEF28, ALCAM, CRIM1, F3, IGFBP3, CPA4, ANKRD13A, ANLN, EVA1A, DUSP1, PALM2AKAP2, EPB41L2, ANKRD1, ADM, AXL, IRS1, FSIP1, EFEMP1

Column: pnas.2425984122.sapp.pdf-3-ENSEMBL_ID
Genes (30): CCDC9B, CPA4, CCN1, ANKRD13A, ARHGAP29, CTNNAL1, CCN2, F3, EPB41L2, FSIP1, CRIM1, AMOTL2, COL12A1, DUSP1, EVA1A, ALCAM, AXL, IRS1, CCDC80, ANLN, GADD45A, ADM, ANKRD1, FOSL1, GAS6, DKK1, ARHGEF28, GADD45B, IGFBP3, EFEMP1

Column: pnas.2425984122.sapp.pdf-4-LEPREL1; pnas.2425984122.sapp.pdf-4-ENSG00000090530
Genes (20): MGLL, STARD13, TBC1D23, ROR1, THBS1, NABP1, OPHN1, TEAD1, STOM, PLK2, PDLIM2, SMURF2, WWC2, NEDD4, SEMA3C, TAGLN, TGM2, LIMA1, UBASH3B, PALM2AKAP2

Column: pnas.2425984122.sd01.xlsx-TEAD4_6fraction_test_result-Unnamed_3; pnas.2425984122.sd01.xlsx-Sheet1-gene
Genes (1097): SLPI, KRT5, QARS1, CHMP2A, RPL37A, LASP1, NFATC1, LYAR, POLDIP3, KRT80, RPL14, FOXRED1, UBA52, HMGB3, SERBP1, CNN3, PDIA4, CLPX, KRT7, RPL7A, RPS27L, DARS1, PDCD5, SNRNP27, NDUFS8, PRSS1, GNB1, SSB, FLYWCH1, TXNDC5, HSPA1A, MRPL32, MRPL45, CSNK2B, RPS8, COX5A, H2BC4, SUCLG1, G3BP1, RAP1A, NOP56, NUCKS1, ILF3, RBBP7, DDX23, ATP5PO, TRA2B, SYNCRIP, CHMP1B, RRP36, DBR1, NUSAP1, H1-1, ISOC2, HLA-A, RPS28, RPL32, BIRC6, BOLA2, HSPA8, PSMB4, ELAVL1, RPL31, OGDH, MFHAS1, IMPDH2, MRPL33, ATP5F1C, ALDOA, SLU7, FAM133B, KRT19, POLR2E, BCLAF1, SMARCC2, DAZAP1, IGF2BP3, FLII, KRT18, VTN, UBL4A, PCBP2, CIRSR, TFAM, COPRS, SYCP2, RPL22, DCTN2, POLR1F, SNRPD2, EIF3E, ERH, TRIM3, INA, SF3A2, FAM50A, PRDX2, FKBP11, KRT4, VARS1, RSL1D1, TFIP11, WWTR1, EIF5B, TSLIG3A, REEP3, MKI67, TMOD2, PSMA3, HDX, MCTS1, KDM1A, PHC2, RPS6, HNRNPA2B1, LSM6, CLK2, ACTR1A, GPX1, SRRM2, PSMB1, SPTBN1, PRMT1, FRG1, ALDH3A2, CAP2, RRBP1, SLC25A3, RPL22L1, TAF4, CDK9, MTDH, HMGA1, UCHL1, HNRNPR, HMGN4, RPS16, H1-2, PPP1CC, PRPF3, WDR26, RBMX2, MRPL38, RPS24, HNRNPA0, RPS5, KPNB1, SRSF9, TSR1, COPE, LIN7C, TXNDC9, PPIL3, PTGIS, PLRG1, COPG1, RPA3, RBM14, PDHB, EIF3M, FUS, MED19, CCT4, RPLP0, H2BC3, ACTA2, PSMC1, PPHLN1, CIRBP, DNAH6, ERAL1, KRT8, TPT1, TRIM28, H1-4, PPIL4, DHRS3, SDHA, SRSF10, KRT10, DDB1, RBM27, ZMAT2, NPM1, U2AF2, RBM15, PIN4, RHOA, XRCC6, PIP5K1A, MAP4, NHP2, SART1, RPL9, MRPS31, MT1A, EMG1, ZYX, MCM3, EIF3F, RPL23, RBM25, HSPB1, CWC25, STK38, RPA2, OSTC, ARF4, MATR3, ALDH1A3, DKC1, CPSF1, SLC25A12, PLOD2, SEPTIN7, FHL1, MRPL58, PSMA5, CPSF7, SNRPA, ATP5IF1, FEN1, MANF, NKAP, ABCF1, NDUFA10, RPS25, RDH10, RPL26L1, KHDRBS1, PLOD1, MCCC2, TUBA1A, MTHFD2, CDC5L, RPS10, SLC25A1, KRR1, LRRC47, HNRNPCL1, CAPZA1, ANKFY1, B2M, TTN, CTNNA1, RUVBL1, AHNAK, HSD17B10, SPIN1, GTF2F1, MAP3K20, GFAP, ANXA8, ALDH18A1, H1-5, PSMD6, EIF3D, DDX6, RPL5, MRPL49, LSM2, PDGFA, SSRP1, DHX35, CAMK2A, H2AC1, NAMPT, PSIP1, BRD9, TAGLN2, YWHAG, SF3B1, MRPS35, DAP3, HNRNPH3, MRPL43, UQCRC2, PSMB8, CTNND1, EFEMP1, PRMT5, CCDC124, SRPRA, KARS1, SMN1, NACA, COA5, EIF2S3B, NCBP2, PHGDH, HNRNPA1, ZC3H13, DIMT1, STAT3, AP3D1, SLIT2, DDX17, PPP2R1A, GPATCH1, RPS20, CRIP1, PNO1, DNAJC19, MYH10, RPL12, DDX21, MRPS18A, SRSF1, MRPL16, CAPZB, RPLP1, ATP5PF, HSP90AA1, CCT6B, SF3B5, PFKFB2, NOLC1, EIF4B, TMOD3, MRPS17, AHCYL1, TFG, DNAJA3, HEXIM1, FHL2, WDR5, MYL6B, EEF1B2, PRDX1, BUD13, RPS3A, TUBB, EIF1B, HMGN3, MRPS9, PABPC1, RPL6, PCBP1, CNN2, RAN, XRN2, ACOT9, CAP1, MTMR14, MRPS18B, THYN1, HNRNPAB, COPB2, IMMT, SREK1IP1, PRSS3, PSMC6, PFKFB1, EIF3L, CGGBP1, PRPF19, ISCU, DDX41, MYO1C, MYL12A, GANAB, RIOK1, NHERF1, SNRPA1, MRPS26, RPL10L, EIF1, FAU, TRAF4, TWF1, PSMD1, RBM47, LUC7L2, PURA, ENY2, MRPS16, QKI, SF3A3, TPM1, RRAS2, SNRPE, TMEM214, YAP1, STK38L, NT5C2, PSMD12, LDHAL6A, FAM120A, PDIA3, MRPL55, DCAF13, C19orf47, KRT17, POLR1D, RNH1, MRPL1, UTP11, HSD17B4, COPB1, CNOT12, ZSCAN31, RPS15, PSMC5, PSMC4, RBFA, HRAS, MTRFR, TUBB2A, EEF1A1, DDX47, ALB, RPS12, PRPF8, FAM76B, ETFB, CDC27, CDC73, CCDC80, PSMC2, RPN1, MRPL22, TRMT112, PSMB6, COPA, GSTP1, TAB3, MDH2, VAPA, RBBP4, SSBP1, AP2M1, SMU1, CDK1, PFN2, SLC25A4, PRKDC, FKBP2, DDX3X, SCP2, PSMD3, CFL1, ZNF451, FLNC, EIF4G2, VCP, MYCBP, PHB1, GATD3, DDX49, CFAP298, DHX8, PDHA1, SEPTIN2, EIF4G1, ACP1, YTHDC1, SKP1, AIMP2, KRT79, RAB10, RBM10, FBXO22, C1QBP, PRP4K, RPS19, KRT14, SRSF4, RPS13, HSPA5, MYO5A, PSMD8, FUBP1, CAVIN1, PLS1, DRG1, PTN, AMOTL2, HMGN2, DNAJC10, CFAP20, PPA2, MRPS25, HADHA, PHF6, SEC62, TPM3, EMD, WDR82, OTUD4, IK, ARGLU1, PPIAL4A, CSNK1A1, PSMD11, SRRT, HNRNPH2, PSMB3, PRPF31, PCMT1, IGF2BP2, CDK11A, EIF3H, S100A6, TOP1, UBL5, HSPD1, KRT72, GADD45GIP1, GOLGA2, PQBP1, DEK, CALB1, FAM32A, SQSTM1, PSMA1, MORF4L2, RPL21, MYL6, LSM7, CHCHD3, JAK1, NOP16, TCEA1, PSMC3, AGO1, COL5A1, U2SURP, RPL3L, MRPS34, RPLP2, PBDC1, KPNA2, RPL17, TUBB4A, LSG1, FIP1L1, PGAM5, YWHAZ, MCM5, SNRPB2, CMC1, EEF2, ACTN4, STEEP1, ALDH1A2, MRPL48, PDIA5, TUBA1B, NSRP1, RPL7L1, TAF12, E2F7, ALDH1A1, CCDC47, PRPF38B, SFRP1, PPIG, NCBP1, AP3B1, SMARCE1, ZRANB2, MRE11, ENO1, MRPS27, SLC25A6, LGALS3BP, NME1, CNBP, C19orf33, KRT2, H2AC4, CPSF2, PPIL1, PRPF4, POLR2B, C15orf40, SMNDC1, ADRM1, ZC3HAV1, CPSF6, STRAP, ERLIN1, EZR, LMNA, ZFHX4, PATJ, DHX15, RBIS, CNP, PSMD7, MYH11, MYH14, ACTBL2, PPM1A, MRPL41, MAZ, CBR1, S100A10, SLC25A13, DPF2, HNRNPU, MAP1B, NKAPL, PKM, MRPS33, VGLL4, LIN7A, AIMP1, RBM23, ATP5MG, PLEC, SRP9, P4HA1, AKAP17A, PSMB5, DNAJA1, RPS17, TEAD1, MRPL14, SNU13, RPL23A, GTF2I, MOB1A, RPS3, ACSL4, DNPEP, CBX8, MBD2, YBX3, ZCCHC17, RPL35A, SSR4, SF3B6, ACTB, PRPF38A, DCAF1, CKAP4, RCN1, RPS9, RPL19, NMT1, CAPZA2, CRIPT, SON, RBM5, TAF3, HDLBP, DYNLL1, MT1E, SF1, TFRC, ARF1, YWHAB, RPL13, SNRNP70, PSMB2, COXFA4, RPL10, PTCD3, HADHB, RAC1, HMGB2, SBDS, EIF2S2, CCT8, SRSF7, RCL1, PRDX6, DDX60, HNRNPF, CLNS1A, TSLIG3B, CYCS, HDAC1, OAT, H4C1, KRT75, CDC42, AFG2A, ACIN1, RPS11, C19orf53, SPTAN1, KRT12, PSMA4, EEF1D, MTHFD1L, DHX9, TRIM21, MPHOSPH10, LMNB1, MOV10, ATP5PB, MESD, EXOG, FSAF1, BUB3, PUF60, MRPS28, RSRC2, DCTN3, NELFE, BAIAP2, FMR1, CHMP1A, KRT13, SEPTIN9, MT1B, MYH9, SERF2, RPL10A, MRPL3, WDR77, CTTN, FAM133A, EDF1, SKIC8, EIF3K, PABPC4L, HSPA9, MRPL15, TMA16, MTA2, DDX18, SFPQ, HNRNPC, BRD3, SPARC, PSMA6, EIF3A, CAVIN2, HNRNPM, CCT3, NKAPD1, IDH3A, CTSD, SDHB, PSMB7, BUD31, SNRPC, PRRC2C, CORO1C, MRPL24, EIF3B, PRPF6, MAP3K4, ARCN1, PALS1, RPS4X, TRIR, SRP14, MRPL27, ACADVL, TAF15, NSF, ZNF346, NUCLEOLIN, WBP11, PNMA2, HSP90AB1, HNRNPL, DHX36, CNTNAP4, SEPTIN10, PPIA, BTF3L4, LUC7L3, ACAP2, XRCC5, RTCB, PAXBP1, SAP30BP, EIF4E, RPS23, PRDX3, UGDH, SREK1, THRAP3, NOP2, SRSF3, DNAJA2, FLNA, SRSF11, CHCHD1, RTRAF, COX6B1, VDAC2, BRD7, CALU, CLK1, MAP3K7, DES, CAPRIN1, RBM3, VIM, LOXL2, CBX4, TCP1, ATP5F1A, AMOTL1, MSN, SMAD2, PAICS, USP39, NDUFA9, SNRNP200, EIF5, NDUFS1, SF3B2, RAB11FIP1, DYNLRB1, CHERP, AFDN, HSP90B1, TUFM, FXR1, PPIB, SPIN3, NQO1, CCT5, SNW1, ODR4, PCNA, EIF3I, EDIL3, SERPINH1, RPL38, EIF3C, EIF4A3, MRRF, STIP1, SF3B3, SEPTIN11, ARPP19, H2AZ2, CCN1, ATP5F1D, LIAT1, NDUFS5, YBX1, RPA1, PHF5A, KRT6A, RP9, CCT2, MYBBP1A, LSM10, PPP1CA, GNL3L, CCT6A, PCBP3, ZBED5, BCL10, EIF4A1, MRPL12, HDAC2, RPL26, RPL27A, PSPC1, HNRNPK, GTF2B, MGP, RPS2, HSPH1, SUB1, HNRNPH1, MACROH2A1, MTA1, P4HB, SEC61A1, EIF1AX, ANXA1, PPIF, GNA12, C1orf35, NOP14, ZNF593, WDR83, CLK4, PSMA2, MRPL4, SLC25A5, RPL36A, MRPS18C, DDX39A, RSBN1L, ATP5PD, AP3S1, SLC25A11, TARDBP, PSMD4, BTF3, ACTR1B, MRPS22, EIF4H, PSMA7, NDUFS2, RPS14, CHMP2B, NUDT21, MRPL36, CEBPB, DDX46, EEF1G, G3BP2, SRRM1, PFKFB3, PABPC4, IGFBP3, CDC23, TAF4B, PTBP1, TAF7, GFPT2, HNRNPA1L2, IPO8, PPM1B, SSR1, HSPA4L, IQGAP1, AIFM1, ATP5ME, YWHAQ, ALYREF, H3-4, CBX3, MDK, RPL11, HNRNPLL, ZC3H15, DDX5, PAK1IP1, PSMD14, RPL30, MOB2, YY1, TBC1D10B, MRPS10, DDX3Y, SCYL2, ATP5MF, SRP72, MRPL21, NOP58, ITGB4, SQOR, SUMO2, PDAP1, RPL18, YWHAE, DNAJC8, RPL7, MAT2A, USP15, TAB2, ILF2, LTV1, TUBB1, GATAD2A, SNRNP40, CSRP1, ATP5F1B, DSTN, HSPA2, FCF1, MRPL39, NIFK, GAPDH, IVNS1ABP, LGALS1, PAPSS2, CACTIN, CD2BP2, LRRC1, NUFIP2, GLS, MRPS7, FLNB, RPS15A, U2AF1, SRSF6, H1-10, NDUFA2, CLTA, RPL29, MRPS11, IDH3B, ELOC, ICAM1, LSM8, HNRNPUL2, RPL3, RNF113A, CLTC, LSM5, H2BC1, MYO5B, PES1, FAM204A, RPS29, HMGN1, PKP2, MORF4L1, MRPL37, SMARCC1, CCT7, ARL6IP4, RPL4, TMPRSS13, TCOF1, HNRNPD, ASS1, RPS27A, NONO, MRPS6, NDUFS3, IGF2BP1, RND3, AP3M1, DDX1, EFTUD2, SF3A1, EIF2S1, RPL27, EIF5A, LIMA1, PSMD2, MRPL46, CHMP4B, NAP1L1, TAF2, GLYR1, GNL3, SPINDOC, EIF3G, CTNNB1, SARNP, MPDZ, TXN, RACK1, PSMD13, RARS1, KRT1, EIF1AY, TAB1, HNRNPUL1, RBBP6, MFAP1, PRPF40A, HSD17B12, RPL24, RPL35, USP7, RPSA, ZNF706, SHMT2, RPS7, PHB2, SNIP1, RUVBL2, API5, IGFBP4, FKBP3, RPS18, ERP29, DDX27, RBMX, CRIP2, SNRPD3, HNRNPDL, LRRC59, SRSF2, RBM39, TMA7, TOMM20, HMGB1, ACTN1, ANXA2, CHID1, NAT10, CETN2, HP1BP3, HSPE1, KHSRP, TOP1MT, SNRPB, ATP1A1, GFPT1, TEAD4, RNPS1, EIF6, TJP2, DDX42, RCC2, PRPS1, KRT9, RPS4Y1

Column: pnas.2425984122.sd02.xlsx-TEAD1_6fraction_test_result-Unnamed_3
Genes (1293): GTF2F2, CPSF7, DYNLRB1, LIMA1, PRPS1, DCAF13, PIP5K1A, PSMD7, PTBP1, DCTN3, ANXA7, RUVBL1, GLYR1, SBDS, ATP5MF, CFAP20, SLC25A5, EIF5A, KRT8, KRT4, MYO1A, ARHGEF10, GART, DAP, PPIL4, PPIAL4A, MRPS35, MORF4L2, PCMT1, PRMT1, MRPL44, RSRC2, RPS11, RPL36A, DNAJC10, POLR2L, PDHA1, BUB3, SDF4, FAM32A, RAN, KRT9, NSF, YTHDC1, LTV1, RNPS1, DDX47, ODR4, CWC25, SNRNP200, NDUFS5, HMGN2, RABL6, PSMB9, ALDH1A1, PRSS1, AP1B1, C9orf85, RPS8, PSMC5, TAF15, GNA12, NDUFS2, EIF3A, FSAF1, SRP9, COPS4, C1orf35, PLOD2, CHERP, MRPS34, PSMB3, RPL31, PAPSS2, HNRNPAB, PLS1, MORF4L1, TSLIG3B, ZNF451, PRPF19, YWHAE, SF3B5, MRPS14, LDHA, TXNDC9, EFHD2, H2BC1, SNRNP70, PABPC4, ACP1, HMGCL, MYL12A, RNH1, YWHAZ, TFAM, MCCC2, SF3A2, HNRNPC, SRP14, NUSAP1, CHMP1A, PSMD2, HNRNPD, FASN, SMAD1, FXR1, DHX9, EIF4B, HLA-B, RPL23A, PGAM5, SPARC, MAGOHB, HLA-A, PCNA, GNG12, MRPL46, NAMPT, EIF2S1, CNN3, MT1A, ACOT9, IMPDH2, LDHAL6A, ELOF1, COXFA4, TEAD1, SARS2, MRPS16, SCO1, PHF5A, MACROH2A1, PSMC3, ARCN1, FARP1, AMOTL2, SQOR, HSPA8, SUB1, SLC25A3, PHF3, MFAP1, MRPS23, CALU, NOMO1, SEH1L, ACAP2, SF3A1, NCBP1, CCT2, ALDH1A3, EIF4H, AP2B1, RPL38, MTDH, SLU7, CLTA, MAP4, H2AC4, U2AF1, CHCHD3, KARS1, CAP2, MRPL40, PSME3, SMU1, HTR1A, RPL11, RBBP4, PNMA2, TARDBP, PNPO, PDIA3, CBX3, HSPA1A, EHD1, PRP4K, VIM, HNRNPA0, IPO8, C19orf33, DNAJB11, RPL10A, BRD7, PTPN1, THRAP3, DDX21, FAT3, DNAJA2, PTCD3, DDX27, PSMD8, FAM50A, RPL12, H3-4, COPRS, EIF4A1, UGDH, MYO1C, KRT13, RPL9, LYAR, DCLK2, DDX3Y, CAPRIN1, POLDIP3, RPS29, CHMP2A, AFG2A, RUVBL2, PALS1, AIMP2, DYNLT1, HNRNPR, TRIM28, CCL20, SRSF1, EEF1G, GNL3, SPOUT1, MRPS25, PSME1, H4C1, DPYSL3, PURA, KHDRBS1, RUFY2, BTF3, PDAP1, PAICS, RDH10, MEAF6, CAVIN2, PRPF4, KRT5, CBX5, SEC61A1, DDOST, RPS28, RPL7, API5, UGGT1, NOP56, IDH3B, CHMP2B, DEK, SYNE1, SNRPC, PRPH, SNRPA1, ATP5PB, RPL10L, SSR1, HNRNPF, CRIPT, ALYREF, SEPTIN7, SNRNP27, CCDC124, RPS2, NOLC1, AMOTL1, COA5, SSB, GFAP, SDCBP, TSLIG3A, VDAC2, GANAB, ZYX, MAP3K20, H1-5, RDX, HNRNPH2, SOD2, AGO1, RBM14, TMEM214, CALB1, NDUFA9, CSNK2A1, DNHD1, TMEM33, SNW1, RPL24, ACSL3, WDR77, NXF1, PRDX3, PCBP1, FIP1L1, PSMA6, ISCU, EDIL3, RPA2, PPIB, NT5C2, PSMD6, CPSF6, C1QBP, HSPA4, LSM6, RAB32, PFN2, TRIM21, PPIF, PSMD12, MTHFD1L, TAF4B, SRP72, ACTR1B, SF3B4, CCT4, ANXA2, VPS13A, IMMT, APEX1, EIF4A3, GFPT2, RCN2, SRRM1, ATP1A1, PRPF3, RPS6, LGALS3BP, PDIA6, CAVIN1, SFRP1, MDH2, ELOC, KRT6A, POLR2B, SREK1, MRPL49, HSP90AB1, SSRP1, CFL1, RPL30, EEF1A1, MRPL21, PNO1, CBX8, FHL2, MTA1, RBM39, KRT1, AP2A1, DNAJA1, KRT18, FMR1, TUBB4B, SF3A3, DHX35, TUBB4A, TMA16, NOP2, LIN7A, HSPA2, MRPS33, HTATSF1, ANKFY1, FNDC3B, PKP2, AHCYL1, WDR83, S100A10, CPSF1, RPS20, ACADVL, CLK4, KRT72, MRPS27, KRT16, TAF4, PRPF40A, H2AC7, RSL1D1, CDC73, DAP3, ZFR, RPL4, INA, PFKFB1, GSTP1, PSMB6, FEN1, ALB, NHP2, POLR1D, COPB1, HSP90B1, NUDT21, LSM12, TAF3, QARS1, SPINDOC, SPTAN1, MRPL3, RPS14, DDX18, MT1B, DHX8, VARS1, NDUFV2, ELOA, DDX23, SRRM2, CACTIN, MRPS17, RPS27A, VAPA, RPS17, MRPS22, LRPAP1, ATF1, EIF5B, CPSF3, CCAR2, CLTC, PKM, UCHL1, REEP3, PARK7, NDUFS8, SNRNP40, VGLL3, RBM10, PTS, CHCHD7, MYL6, NUFIP2, PPIA, DNAJC8, GPATCH1, AHNAK, NDUFA5, SEPTIN10, MYO5A, NOB1, CAPZA1, MAP3K4, TRMT10C, PBXIP1, MRPL48, RFC5, MAT1A, CHID1, RPL37, PHB1, LSG1, SMOC2, PPHLN1, MRPL14, MOV10, PSMD11, PRSS23, PDGFA, NME1, FKBP2, MRPS10, BAG3, NIFK, PSMA5, EEF1B2, SLC25A11, POLR2E, MBD2, BRD9, SNRPB, RAC1, FKBP11, PPP1CB, HNRNPUL2, PSMC4, MESD, COPZ1, POP1, MRPL38, RCN1, ACAP1, YAP1, KRT17, FLNA, RPS23, LASP1, SRSF2, PRPF31, NDUFS1, SNRPB2, EEF1D, TAB2, LMNB1, RPL27, MAP3K7, COPA, PLOD1, MSLN, NUPR1, RAB11FIP2, COPB2, PRPF6, SLC16A1, AIMP1, WBP11, B2M, PSMB2, TCOF1, PAXBP1, CHMP4B, TIMM13, DDX1, RPS16, TUBB3, SPIN1, HSPB1, YWHAG, CSNK2B, TAGLN2, TOP1MT, CALD1, TBC1D10B, DAZAP1, MISP, ERH, MYH11, RAB11FIP1, NUP43, EIF3H, SF3B3, SRSF9, PPIL3, TFG, RAB5C, AP2M1, THYN1, SEC62, GPATCH4, SHMT2, NELFE, MRPS2, EFHD1, CMC1, RPL8, CDC5L, NDUFS6, TRIR, DIAPH2, EMG1, ACIN1, HSPA5, STEEP1, DENR, FLNC, PARP1, RPL28, RBM25, TMA7, VTN, SQSTM1, SMNDC1, PTGIS, NMT1, CCDC80, DKC1, KPNA2, CRIP2, HMGN1, H1-2, MRPL37, AGO2, STK38L, EDF1, ACLY, HSPD1, ILF3, STRAP, EIF1, EIF1AX, UBL5, YWHAQ, CCT5, PPM1B, PSMB10, GAPDH, HSP90AA1, RPS24, PHB2, SUMF1, TMPRSS13, GNAI1, PSMB4, BUD31, HSPH1, RTRAF, CD2BP2, CAP1, MCM3, DSG1, ECI2, PSMB7, ALDH3A2, CTNNA1, TCEA1, PSMA2, H2AC1, ZMAT2, FSCN1, RPL17, SKP1, COX19, PSMD5, ISOC2, RBM23, BCAS2, PSMD3, KDM1A, RPL18A, SLC25A6, AP3M1, WWTR1, FRG1, DYNLL1, MDK, RCC2, HPRT1, MCM4, HADHB, TMOD3, TXN, CGGBP1, MRPS9, SPTB, CCT8, FAM76B, RPL5, GTPBP4, DDB1, RASSF8, ATP5F1A, DARS1, BTF3L4, PLPBP, RPA1, MRPS28, EEF2, AP2A2, PRPF38B, HNRNPL, NDUFV3, ERLIN1, LSM4, THOC6, PFKFB3, LSM2, UBA52, ATP12A, GTF2B, PRKDC, MAZ, CFAP46, HEXB, DES, SREK1IP1, DHX40, CPSF2, U2AF2, PLS3, ALDH1A2, DAG1, HNRNPCL1, NCOA7, BLK, MRPL32, CIRBP, TWF1, ACTN1, GADD45GIP1, SF3B1, IGF2BP2, NDUFA10, RPL19, HSPA9, PAX6, HDX, OGDH, PTPN14, FHL1, COA6, NDUFA13, CCT7, ZFHX4, WDR26, RPL37A, ATP5PO, ERP29, CDC27, RPS15A, PRKCSH, HDAC2, RPS3A, BIRC6, CSDE1, EIF3E, SON, ZC3H15, MATR3, HMGB3, EIF4E, IGFBP3, EIF3I, LRRC1, RRBP1, DR1, AKAP17A, SNTB2, GTF2F1, SEPTIN11, RPS9, PHRF1, MTMR14, RPS18, NHERF1, SCP2, TBC1D32, PSMC6, CBX1, CNN2, DHRS3, CCT6A, KRT12, FLII, DDX46, SERPINH1, PPIG, CCT6B, SF3B2, EIF2A, RPS12, KHSRP, GNL3L, HADHA, SERF2, ATP5ME, BOLA2, MCM7, TIMP3, DYNC2H1, EIF5, DDX3X, EIF3J, BAIAP2, PHC2, CSNK2A2, SF3B6, MTRFR, HNRNPDL, ARF4, MRPL16, PIN4, E2F7, TRAF4, TPM4, DHX15, JAK1, POLDIP2, TUBA1A, RIOK1, GTF2IRD2, FUS, PRPF8, C19orf53, COLGALT1, DRG1, CTTN, KRR1, PDXDC1, ARL6IP4, TUFM, RPL7L1, SDHB, C19orf47, WTAP, LACTB, MPHOSPH10, ACTN4, SMAD2, HNRNPLL, EZR, MRPL12, DDX17, LRRC47, MRPS7, SLC25A13, RPS25, ZNF706, ACTL6A, ALDOA, USP7, SNRPD2, PAF1, SRSF4, MRPL41, RPL22L1, IDH1, SRRT, AIFM1, HSD17B10, SERBP1, RPS7, SEPTIN9, SEPTIN2, MYH10, HNRNPM, HNRNPK, HMGB2, HDLBP, SSBP1, CDK11A, CEMIP, ZBED5, MRPL43, RPA3, RPL3, DNAJC19, NDUFA8, ZNF346, MRPL42, MRRF, PSMD10, KRT75, TOP1, MRPS11, RBM18, RBM6, HSPE1, DTD1, CWC15, CMAS, CDC42, MTIF3, SFPQ, FAM120A, NKAPD1, NDUFS3, NUCLEOLIN, EIF3D, PLRG1, RPS4Y1, PPP1CC, PCNP, BAG2, HSDL2, SLC3A2, RSBN1L, RAB10, ZNF593, SEC23B, FCF1, ZC3H11A, POLR1F, PSMB8, TUBA1B, PQBP1, RPL10, RGS14, PRMT5, BUD13, PLOD3, ATXN2L, DNAH2, MTRES1, MCTS1, STAT3, MRPL33, RBMX2, HP1BP3, PUF60, CLK1, DCAF1, TPT1, SMARCC2, RPL3L, FLNB, MPDZ, NQO1, FUBP1, CDK9, PTGES3, MRPL30, ERAL1, DDX41, TMPO, PDIA4, ARF1, RHOA, MRPS5, PAWR, ELAVL1, NOP58, TAB1, RPL14, BCLAF1, PPP1R12A, MYO1B, PRDX1, ATP5PF, ACTA2, DDX42, CNBP, NPEPPS, ADRM1, PAK1IP1, QKI, CTSD, HNRNPH1, EIF3B, ATP5F1C, IVNS1ABP, SMAD3, RPN1, MRPL22, TPM3, SNRPD3, WBP4, HDAC1, IK, RPLP1, PDLIM7, DDX5, ACSL4, ELOB, LMNA, CPSF4, EIF4G1, MRPL1, KRT80, RPL7A, PCBP2, HNRNPUL1, SRSF3, P4HA1, WDR5, EIF3K, KRT79, YY1, TRIP6, NDUFAB1, KPNB1, CDC42EP4, EIF2S2, SPTBN1, CNOT12, MCM5, COX6B1, AP3B1, GPX1, CEP89, CTNND1, PPP2R1A, ASS1, NACA, NUP98, RPS13, PABPC1, TAF12, IFI16, RPS21, ANXA8, FLOT2, DCTN4, GATA6, EIF4G2, EIF2S3B, PSMB1, KRCC1, XRCC5, HNRNPA1L2, GPRC5A, ALDH18A1, TRA2B, TAF7, FOXRED1, RPL29, UTP11, MTHFD2L, KRT85, RPL21, RPS19, HSD17B4, H2AX, H1-4, EIF6, SRSF11, LGALS1, RPS4X, RPS15, TCP1, CEBPB, MBD3, NKAPL, RBBP6, PFN1, ACAA1, PRPF38A, S100A11, TSR1, NCBP2, H1-1, ENO1, COBLL1, MYL9, BSG, IGF2BP1, RAD23B, RANGAP1, CLTB, ZNF207, SSR4, PPP2R2A, ATP5IF1, ARPP19, PRDX6, RPL27A, RBM3, APOL2, MFHAS1, PES1, XRCC6, NUCKS1, RPL18, RPL23, CIRSR, ZRANB2, ANXA1, LRRC59, LLPH, FAM204A, MRPS31, GNB1, MANF, CCDC47, PPL, RCL1, C15orf40, CHMP1B, MTA2, RBFA, MRPL58, PSMA3, LOXL2, KRT7, PNN, COPG1, MRPS18C, ACTBL2, DBT, P4HB, PSMD1, PHF6, TPM1, XTBD1, KRT2, PALM2AKAP2, CTNNB1, TXNRD1, DYNC1LI2, LSM5, YBX1, RPL32, PPM1A, MYCBP, STK38, OTUD4, H2AC21, PLEC, DIMT1, AKAP9, PSMD14, RPS3, SLPI, DSTN, EPRS1, FGF2, ATP5PD, SNU13, HNRNPA2B1, CSRP1, RPL26L1, MYH9, TMOD2, PHGDH, MRPL50, NAT10, NPM1, DHX30, RPSA, MED19, POLR1C, PATJ, CKAP4, PSIP1, EIF3M, FAM133B, JUP, PDCD5, SUCLG1, SLC25A4, RPS27, RPL6, ATP5F1B, EIF3C, SYNCRIP, EFTUD2, RBMS1, RACK1, QPCTL, HRAS, USP15, PRDX2, TRMT112, SRSF6, ZCCHC17, COPE, PSMC2, FKBP3, LIMCH1, MMP14, LSM8, ICAM1, PSMA7, MYO5B, KRT19, GOLGA2, PTN, HDGF, HMGB1, H2BC3, EIF3L, PEX14, RPL35, KRT10, SLC25A1, HMGN4, LIN7C, BCL10, TUBB2A, LIAT1, PDIA5, MRPL39, TRIM3, TKT, NAP1L1, CBX4, AMOT, HNRNPU, ZC3HAV1, RTCB, BUD23, SLIT3, ATP5F1D, CDK1, YWHAB, SDF2, TFRC, SLC4A1AP, H2AZ2, DNPEP, SUCLA2, NOP14, CHD3, MAT2A, HSPA4L, EIF1B, SNRPE, CYCS, DBR1, CORO1C, AP3S1, FAU, PDCD10, NKAP, RPL13, PLEKHA2, RBMX, SARNP, CDV3, RPL22, SDHA, TOMM20, SMARCE1, GFPT1, LUC7L2, ISCA1, SNIP1, CAPZB, PPP1CA, MRPL45, MOB2, ZC3H13, NDUFA2, MRPL55, SRPRA, RPS27L, XRN2, MSN, COX5B, G3BP1, FGF18, GTF2I, CNP, CWF19L2, TAB3, HNRNPA1, TUBB, RPLP2, MRPL27, ACTB, GPX4, CCN1, TXNDC5, RSRC1, OAT, UBL4A, GARS1, U2SURP, MRPL4, PSMA4, TMCO1, MCTP1, USP39, PSMC1, PBDC1, SPIN2A, ARGLU1, PPIL1, HMGA1, OSTC, MRPS6, IGF2BP3, EIF3G, DCTN2, RPS10, PSMD13, KRT14, FBXO2, SRSF7, ABCF1, FAM133A, PSMD4, HNRNPH3, NDUFAF4, CBR1, IARS1, COPS2, MRE11, RPS5, VGLL4, CAPZA2, ATXN10, FTSJ3, SMARCC1, HNRNPA3, MRPL36, TAF2, RALGAPA2, TJP2, TUBB1, ILF2, CLNS1A, COX4I1, MAP1B, ACAT1, PSPC1, PFKFB2, SCYL2, MYL6B, ARPC3, RBIS, IQGAP1, NONO, MT1E, SART1, NSRP1, EIF3F, VCP, CRIP1, CCT3, MRPS15, LUC7L3, PSMA1, RP9, GMPPA, RARS1

Column: pnas.2425984122.sd04.xlsx-356_genes-Dataset_S4_356_genes_influenced_by_VGLL4_related_to_Figure_6
Genes (335): FER, DLC1, MLLT3, ELAC2, HNRNPM, KBTBD8, PLCB4, SMS, SERTAD2, OSBPL6, PSMC6, CLPTM1L, DESI2, LMO7, KIF2C, MARCHF4, LRRFIP2, DUSP1, HSPE1, NLN, ABCF2, KTN1, PSMD2, AMOTL2, POLR1G, CKAP2L, MME, BAZ1A, ADAMTS5, SLC1A5, STC2, CCND1, TJP2, XPO6, U2AF2, POSTN, ZHX3, MTCL1, HMOX2, DHX29, GLIS3, SRM, EVA1A, FANCG, PALS1, UGCG, PPIF, RIC8A, EPG5, RUSC2, AJUBA, NRIP1, FJX1, CDK4, WDR46, URB1, TRPC4, THSD1, TEX10, OR2W3, CCT3, KIFBP, CAV1, FMN2, HSPA14, UAP1, TRIM58, VDAC2, ALS2CL, UBE3D, FOSL1, PTPRM, SDC1, PACSIN3, CAVIN1, RGS4, LBR, RRP12, FOXM1, THBS1, TPX2, PSTPIP2, PRDX6, TOMM34, NOL10, PIGK, MAP2K1, DIS3L, PRKCE, AXL, C1orf21, DNMT1, SGTB, CORO1C, CHML, RRAS2, CDCA8, MTHFD1, RFLNB, LRRC8D, ANKRD13A, PPRC1, TCHP, FBL, IQGAP3, ZNF106, LAYN, AFG3L2, INKA2, SRF, TTPAL, IGFBP3, REPS1, RASAL2, TBC1D2, EBNA1BP2, ZW10, HBEGF, KRTAP2-3, NRXN3, CCN1, TUBA1C, EPB41L3, CDC123, NPM1, ANXA1, SYDE1, HNRNPL, GJC1, CKAP5, CCBE1, CYP24A1, GNB4, BASP1, GADD45B, TENT5B, PVR, AURKB, TIMP3, ATP8B1, ELP1, SMC1A, UTP14A, DDAH1, ARHGEF28, NMT2, AEN, XPO5, DAGLB, YRDC, PNP, SPIRE1, SLC28A3, CD274, GRAMD2B, RASA2, RRP1, TNFSF18, SLC2A1, PFKP, ARNT2, RGS20, SERPINB7, RHOBTB3, DDIT3, FRMD6, DLGAP5, EPB41L2, LETM2, E2F7, PRDM4, HSP90AB1, UBASH3B, NCEH1, SACS, SLC7A11, SNU13, OSBPL8, PDLIM2, KPNA2, PLAUR, RRP9, UTP18, STARD13, RAB3B, GLUD1, RRP1B, SAMD4A, OXTR, ASXL1, CCDC86, OPHN1, HYI, NLRP3, EXT1, LETM1, PPARD, POP1, GBE1, GSPT1, CITED2, SLC25A25, RGMB, MAP3K20, C12orf75, STK4, MTMR10, TCOF1, NEDD4L, FHL2, FAM107B, TANGO6, ETF1, SLC25A3, PEAR1, NFASC, FADS3, ZNF185, EIF5A2, ALPK2, ELOVL1, ARHGAP29, CDCA7L, EIF2AK4, NALCN, BMS1, NEXN, DCAF4, IL11, DYRK3, CMTM7, FANCE, OSBPL3, RIMS2, SMURF2, STX3, PLK2, SLC41A1, PSME3, MOK, DKK1, DHTKD1, NOC2L, ZNF544, FLI1, PPP2CB, FIGN, NEGR1, ANKRD1, NRG1, NR1D2, MALT1, NRDC, FGF1, FGF2, CDC20, PBX3, ACTN1, NSD2, TNFRSF10D, WNT5B, CCN2, NPPB, ROR1, PDCD11, PRR5L, ABL2, RGS7, RBMS2, ETS1, YME1L1, SLC38A1, DIAPH1, PFAS, NOL9, SEPTIN11, OXSR1, NAV1, EIF2B3, SH2D5, ZDHHC18, HTR1D, STMN1, NCBP1, TRMT1, ERCC2, RAB3GAP1, SLC25A43, ADAMTS12, ATIC, ODC1, NAV3, PGAM5, FAS, SERPINE2, NSMAF, PRMT5, EFTUD2, ANKRD28, BTBD10, MAPKAP1, IGF2BP2, SWAP70, SEMA7A, ALDH1B1, NSUN2, PRPF4, PLCL2, MB21D2, NTMT1, TUBB6, STXBP6, DENND2A, SCN9A, MYO6, MAP7D3, GOT1, ANKRD40, ARSJ, TXNRD1, MGLL, NLE1, MSANTD3, ZNF502, C1orf74, ADAMTS1, TRAM2, NOL6, GADD45A, EIF2S1, KCNK2, KIF4A, CNNM1, MYBBP1A, IL7R

Column: pnas.2425984122.sd04.xlsx-356_genes-Unnamed_1
Genes (336): NCBP1, ETS1, CDCA8, DHTKD1, CYP24A1, NRIP1, TENT5B, EPB41L3, ANKRD13A, PSMD2, SLC7A11, ETF1, KIF2C, DCAF4, HMOX2, NSUN2, PLAUR, PBX3, KIFBP, ATP8B1, SACS, RRP9, FANCE, VDAC2, EIF2AK4, OXSR1, PDCD11, SDC1, SLC25A25, HSPA14, NLN, BMS1, SGTB, DNMT1, HYI, ALDH1B1, SLC25A43, FBL, C1orf74, FOSL1, RGMB, GARS1, POSTN, CITED2, ADAMTS12, POLR1G, XPO6, MGLL, PRMT5, HSP90AB1, TNFRSF10D, THSD1, RHOBTB3, CDC123, RAB3GAP1, CCN1, FOXM1, CCND1, FIGN, IQGAP3, NLE1, PPIF, MLLT3, MOK, SNU13, RBMS2, RFLNB, FGF2, GBE1, GADD45A, STARD13, OSBPL8, DKK1, STK4, EIF2S1, MSANTD3, SLC1A5, TNFSF18, FJX1, RRP1B, ADAMTS1, ALS2CL, GADD45B, LRRFIP2, GLUD1, KBTBD8, UTP18, PLCB4, ACTN1, AXL, CCN2, CMTM7, PNP, DDIT3, PPP2CB, HNRNPM, KTN1, PPRC1, AEN, UBASH3B, TUBA1C, ANKRD28, FER, SCN9A, EXT1, ZDHHC18, TEX10, SH2D5, PEAR1, INKA2, SLC41A1, SMC1A, ASXL1, TOMM34, FMN2, RGS7, RRAS2, NMT2, TANGO6, LBR, ODC1, LAYN, ANXA1, DHX29, SEPTIN11, MTHFD1, AMOTL2, SWAP70, MTCL1, DYRK3, TRAM2, FAM107B, NOL6, AJUBA, CKAP2L, CDK4, SERTAD2, SPIRE1, MME, NFASC, ELAC2, TBC1D2, FAS, PALS1, TTPAL, TXNRD1, MAP3K20, HTR1D, ELP1, EVA1A, TUBB6, NEGR1, PRDM4, E2F7, EIF5A2, DESI2, SLC28A3, IGFBP3, FRMD6, MB21D2, NOL9, CDC20, STXBP6, KCNK2, OR2W3, FGF1, NOL10, OSBPL3, MALT1, EFTUD2, SLC2A1, DDAH1, KRTAP2-3, MAPKAP1, URB1, CORO1C, SLC25A3, KPNA2, STC2, SEMA7A, UTP14A, MTMR10, KIF4A, NALCN, PRR5L, BTBD10, CCBE1, RRP12, PSME3, OSBPL6, CNNM1, GJC1, NSMAF, DIAPH1, NRXN3, ABL2, PVR, SYDE1, MAP7D3, PGAM5, STMN1, FANCG, CD274, TJP2, DLGAP5, NR1D2, PSMC6, HSPE1, THBS1, NTMT1, UGCG, ARNT2, PPARD, AURKB, NAV1, ADAMTS5, ABCF2, DLC1, GRAMD2B, GOT1, CKAP5, ALPK2, PSTPIP2, GSPT1, IGF2BP2, PRPF4, ARHGEF28, C1orf21, NPM1, NAV3, GLIS3, NRDC, SMURF2, PLCL2, EIF2B3, SAMD4A, RIC8A, CAV1, ZW10, ELOVL1, WNT5B, TCOF1, U2AF2, CAVIN1, RGS4, DENND2A, NOC2L, PFAS, FLI1, GNB4, SERPINE2, TCHP, PFKP, RASAL2, DIS3L, NCEH1, ZNF544, OXTR, SRM, DAGLB, LETM2, RAB3B, UAP1, RIMS2, RUSC2, EBNA1BP2, NSD2, PRKCE, ZNF106, MYO6, C12orf75, STX3, ZHX3, NEDD4L, BASP1, ATIC, SMS, LMO7, DUSP1, WDR46, BAZ1A, PTPRM, CDCA7L, ARHGAP29, TRIM58, NRG1, TRPC4, CCT3, FHL2, XPO5, OPHN1, POP1, ERCC2, RRP1, REPS1, IL7R, SERPINB7, MARCHF4, ROR1, UBE3D, ARSJ, NPPB, TIMP3, LRRC8D, ZNF185, CLPTM1L, MYBBP1A, SLC38A1, EPG5, NEXN, CCDC86, PRDX6, PACSIN3, PLK2, FADS3, RASA2, YME1L1, CHML, TPX2, EPB41L2, IL11, NLRP3, ANKRD1, LETM1, MAP2K1, ANKRD40, ZNF502, RGS20, YRDC, HBEGF, PIGK, PDLIM2, TRMT1, SRF, HNRNPL, AFG3L2
